Paper: PMC11367891
Gene lists read by software from the paper's tables and supplementary files (Rummagene). Names were converted to human gene symbols, whatever the organism studied; row order is not kept.

Column: 12931_2024_Article_2805.nxml-Table_1-Gene
Genes (24): AFF4, ATP1B3, BCAR1, CECR2, EEF1A2, EPS8L2, ERRFI1, KBTBD12, KLHL42, LTA4H, MAD1L1, MAST2, MRPS35, MSRB3, NARS2, NFIA, NUDT1, PARK7, PDGFD, PTK2B, RSPH4A, RWDD1, TBC1D32, TTLL9

Column: 12931_2024_2805_MOESM2_ESM.xlsx-Table_S2-Unnamed_4
Genes (137): ABAT, ABCC10, AIM2, ALDH1A2, AMOTL2, ANKIB1, ANKUB1, ATP10A, ATP8A1, BRSK2, C1orf141, C1orf94, C22orf31, C3orf18, C8orf34, CACNA2D1, CACNA2D2, CACNB2, CAMK1D, CAMKK2, CCDC170, CCDC180, CCDC60, CCSER1, CD53, CELF2, CHMP4C, CMA1, COL23A1, CSMD1, CSMD2, CXCL12, DACT2, DCAF1, DHRS7B, DNAH17, DNMBP, DOCK3, EIF4G2, EPHB2, FAM174B, GREB1, GRID2IP, GRM2, HEMK1, HRH2, ICAM1, IFFO2, IL23R, IQGAP2, JADE2, KANK4, KCNE4, KCNH1, KCNH7, KCNMB3, KIAA1217, KPNA1, KRIT1, LARGE1, LRIF1, MAML3, MAPKAPK3, MCF2L, MED30, MEOX1, MMD2, MTERF1, MTR, NAALADL2, NCAM2, NEDD4L, NELL1, NPAS2, NPAS3, NRG1, NRXN1, OPCML, OR2AP1, PCCA, PCSK5, PDE10A, PDE4D, PIEZO2, PITPNM3, PLEKHA7, PLEKHG1, PPM1H, PRKG1, PRKN, PTPRT, QSER1, RAD51B, RAD54L2, RBFOX3, RESF1, RGS8, RIMKLA, RIPOR2, RIT2, ROPN1, RP1L1, SAMD4A, SEMA3A, SLC35F1, SLC38A8, SLC41A2, SLK, SMYD3, SORBS1, SPAG6, SPATA3, STK32B, SVEP1, TAFA2, TEAD4, TENM4, TIAM1, TMEM184B, TPST1, TSGA10, TTC6, ULK4, WIPI2, ZC3H12C, ZFAND3, ZNF208, ZNF257, ZNF444, ZNF525, ZNF570, ZNF616, ZNF675, ZNF729, ZNF813, ZNF836, ZNRF3

Column: 12931_2024_2805_MOESM2_ESM.xlsx-Table_S3-Unnamed_4
Genes (36): ADORA3, CACNA1D, CCDC102A, CECR2, CUX2, CYFIP2, EED, EEF1A2, ENOX1, GABBR2, GATA4, GYPA, ITSN1, KCNMA1, KLHL42, MAST2, MBOAT1, MSRB3, MTMR9, NFIA, NPNT, NR4A2, RASA2, RCAN1, RIN3, SLC27A2, SYN3, SYNPO2L, TARBP1, TBC1D32, TENM4, THSD4, VGLL4, WDR77, XKR6, ZNF366

Column: 12931_2024_2805_MOESM2_ESM.xlsx-Table_S4-Unnamed_4
Genes (86): ABCB5, ADORA3, AFAP1, AFF4, AGAP5, AMDHD1, ARHGAP42, ATG7, ATP1B3, BCAR1, CACNA1D, CAMK1D, CARD11, CCDC38, CECR2, CUX2, DCTPP1, DDI1, DYNC1H1, EED, EEF1A2, EML2, ENOX1, EPS8L2, ERC2, FMN2, GABBR2, GATA4, HAL, HECTD3, HIVEP2, HRH1, ITGB8, ITSN1, KBTBD12, KCNAB1, KLHL42, LARP6, LRRC3C, LTA4H, MARK4, MBOAT1, MMP13, MSRB3, MTA3, MTMR9, NFIA, NKAPL, NPNT, NR4A2, NUDT1, NYAP1, PAPPA, PDGFD, PID1, PILRB, PLXDC1, PPFIBP1, PTK2B, RARB, RASA2, RCAN1, REP15, RIN3, ROS1, RUNX1, SLC1A2, SLC27A2, SNRPF, SNX8, SORCS2, SYN3, SYNPO2L, TARBP1, TBC1D32, TENM4, THSD4, TMEM231, TTLL9, UPF2, VGLL4, XKR6, ZKSCAN4, ZNF366, ZNF48, ZNF771

Column: 12931_2024_2805_MOESM2_ESM.xlsx-Table_S6-Unnamed_1
Genes (257): AAMDC, AASS, AATF, ABAT, ABCA5, ABCA7, ABCC4, ABCD3, ABHD12, ABL1, ABR, ABTB2, ACO2, ACP3, ACSF3, ACVR1C, ADAM2, ADAM22, ADAMTS2, ADAMTS3, ADAMTSL1, ADAMTSL3, ADCK1, ADCY1, ADCY8, ADGRA3, ADGRL2, ADGRL3, ADHFE1, ADISSP, AFF3, AGBL1, AGBL4, AIG1, AK2, ALDH1A2, ALG1, ALG6, AMBRA1, AMZ1, ANK2, ANK3, ANKRD10, ANKRD26, ANO3, AOPEP, APP, ARB2A, ARHGAP10, ARHGEF3, ARMH1, ARSG, ASIC2, ASXL3, ATP10B, ATP13A4, ATP6V0D2, ATXN7L1, AXDND1, B3GALT1, BAZ2A, BCAR3, BICD1, BID, BIRC6, BRI3, BRINP1, C9, CACNB4, CALCB, CALCRL, CALN1, CAMK1D, CBX7, CCAR1, CCBE1, CCL19, CCL21, CDH2, CDH20, CDHR3, CDKL1, CDYL2, CEMIP, CENPE, CEP126, CEP128, CEP170, CEP290, CFDP1, CLDN12, CLIP2, CLSTN2, COMMD1, CPM, CSMD1, CTSC, CYP20A1, DACH1, DGKD, DHCR24, DIAPH3, DIO2, DISP1, DLG2, DLGAP1, DMGDH, DNAJC17, DOCK1, DOCK3, DOP1B, DPYS, EAF2, EHBP1, EIF4E, ELAPOR1, ELMOD3, ERCC6L2, FAM114A2, FAM177A1, FAM53A, FAT3, FMNL2, FRMD4A, FRMD4B, FSHR, FTO, FYB1, GALNT13, GALNTL6, GLB1, GLIS3, GMEB1, GPC6, GRM5, GRM7, GRM8, GTF2A1, GUCY1A2, GULP1, HINT1, HIVEP1, HK1, HS3ST3A1, HSPA12B, HSPA4L, IFT54, IQCE, ITM2B, KAT2B, KCNH8, KCNT1, KIF16B, KSR2, LDLRAD4, LHFPL6, LINGO2, LRP1B, LRRIQ1, LUZP2, LYRM7, MAP2, MAP2K4, ME1, MED21, MINPP1, MLXIP, MORF4L1, MTUS1, MYBL1, MYO1C, MYO5A, NCOR1, NEDD9, NIPBL, NOS1, NRXN3, NUP155, OR7C1, PALLD, PCDH15, PCGF5, PCNX2, PDE11A, PDE3B, PDE4B, PGM2L1, PHF19, PKHD1, PKHD1L1, PTPRD, PTPRT, RAD51, RANBP17, RASSF8, RBMS3, RCOR1, RDX, RFX2, RNF157, ROBO2, RYR2, SAMD12, SAMD8, SCAPER, SCFD2, SCUBE1, SETBP1, SKAP1, SLC23A2, SLC2A14, SLC7A2, SLCO3A1, SLIT3, SMAD4, SND1, SNTG1, SORCS3, ST6GAL1, ST8SIA6, STAG1, STK33, SUGP1, SV2B, SWT1, SYTL2, TASOR, TBC1D1, TBC1D32, TCF7L1, TDRD12, TENM4, TFCP2L1, TLE2, TMEM130, TRIB1, TRPC4, TRPM6, TRPM7, TYW1, UBASH3B, ULK4, USP34, USP40, USP50, VAT1L, VDAC2, VPS18, VXN, WDR70, XKR4, ZFHX3, ZFYVE19, ZNF101, ZNF14, ZNF347, ZNF665

Column: 12931_2024_2805_MOESM2_ESM.xlsx-Table_S8-Table_S8_Detailed_information_for_host_genetic_associations_of_two_Lactobacillus_species_Lactobacillus_salivarius_and_Lactobacillus_oris
Genes (16): ACO1, BBIP1, DCLK1, DYNC1I1, PAK5, PDCD4, POMZP3, SHOC2, SNAI2, SNX29, SUMF1, UPK3B, ZMAT4, ZNF135, ZNF737, ZSCAN18
